Paper: PMC6139350
Gene lists read by software from the paper's tables and supplementary files (Rummagene). Names were converted to human gene symbols, whatever the organism studied; row order is not kept.

Column: fgene-09-00365.nxml--Gene
Caption: Tables **1**  Primer pairs of DEGs used for qRT-PCR validationFMO2PENKDPTRASD1MID1IP1PRKAR2BELOVL3PDK4PLIN2TCAPSLC22A4LTFADGRG3LEPRGAPDH
Genes (15): ADGRG3, DPT, ELOVL3, FMO2, GAPDH, LEPR, LTF, MID1IP1, PDK4, PENK, PLIN2, PRKAR2B, RASD1, SLC22A4, TCAP
